Source: Rummagene, which extracts columns of genes from supplementary tables. Genes are given as human symbols even where the study used another organism, and not in the table's order.

Genes (5): ZNF304, BEND3, SUZ12, CHD5, EZH2
Column: 41525_2023_363_MOESM2_ESM.xlsx-Supplementary_Table_7-Unnamed_20
Caption: We obtained WGS from **1**  Supplementary Tables

Genes (10): PHF8, RIOX1, KDM8, KDM4B, KDM2B, KDM4C, KDM4A, RIOX2, KDM2A, KDM7A
Column: 41525_2023_363_MOESM2_ESM.xlsx-Supplementary_Table_7-Unnamed_21; 41525_2023_363_MOESM2_ESM.xlsx-Supplementary_Table_7-Unnamed_60
Caption: We obtained WGS from **1**  Supplementary Tables

Genes (15): SETMAR, NSD2, SETD5, NSD3, SMYD2, ASH1L, PRDM7, SETD3, PRDM9, SETD2, IWS1, NSD1, PAXIP1, BCOR, BRD4
Column: 41525_2023_363_MOESM2_ESM.xlsx-Supplementary_Table_7-Unnamed_22
Caption: We obtained WGS from **1**  Supplementary Tables

Genes (6): BRD4, PRDM9, SETD5, IWS1, SETD2, NSD3
Column: 41525_2023_363_MOESM2_ESM.xlsx-Supplementary_Table_7-Unnamed_23
Caption: We obtained WGS from **1**  Supplementary Tables

Genes (9): KDM5B, RIOX2, KDM1A, KDM5A, KDM5D, KDM1B, KDM5C, RIOX1, JARID2
Column: 41525_2023_363_MOESM2_ESM.xlsx-Supplementary_Table_7-Unnamed_24
Caption: We obtained WGS from **1**  Supplementary Tables

Genes (5): KDM5D, KDM5B, KDM5A, JARID2, KDM5C
Column: 41525_2023_363_MOESM2_ESM.xlsx-Supplementary_Table_7-Unnamed_25
Caption: We obtained WGS from **1**  Supplementary Tables

Genes (6): KMT2A, PRDM9, SETD1B, KMT2D, KMT2B, SETD1A
Column: 41525_2023_363_MOESM2_ESM.xlsx-Supplementary_Table_7-Unnamed_26
Caption: We obtained WGS from **1**  Supplementary Tables

Genes (53): WDR5B, ARID4A, PRDM7, AUTS2, WDR82, SNW1, CTCFL, RLF, PRDM9, RBBP5, NELFE, BEND3, DYDC1, SETD3, CTR9, SKIC8, PAXIP1, MYB, KDM6A, PIH1D1, KMT2D, TET3, BRCA1, ASH1L, OGT, DNMT3B, KDM1A, KMT2A, GATA3, SMAD4, BCOR, CXXC1, SETMAR, KMT2B, GCG, KMT2E, DPY30, PYGO2, ASH2L, CTNNB1, SETD1B, RTF1, MACROH2A1, WDR5, DYDC2, SETD1A, KMT2C, PRMT6, ZNF335, GFI1, TET2, DNMT1, PAGR1
Column: 41525_2023_363_MOESM2_ESM.xlsx-Supplementary_Table_7-Unnamed_27
Caption: We obtained WGS from **1**  Supplementary Tables

Genes (8): SETD1A, KMT2C, RLF, PRDM9, KMT2B, KMT2D, SETD1B, KMT2A
Column: 41525_2023_363_MOESM2_ESM.xlsx-Supplementary_Table_7-Unnamed_28
Caption: We obtained WGS from **1**  Supplementary Tables

Genes (17): SETD1A, TET3, RTF1, BEND3, SKIC8, SETD1B, TET2, PRDM9, KMT2A, WDR82, PRDM7, KMT2D, ARID4A, ZNF335, KMT2E, CTR9, OGT
Column: 41525_2023_363_MOESM2_ESM.xlsx-Supplementary_Table_7-Unnamed_29
Caption: We obtained WGS from **1**  Supplementary Tables

Genes (13): CHEK1, SPHK2, CRTC2, ZNF451, KAT2B, GATA3, PIWIL2, KMT2A, NAP1L2, SMAD4, BRCA1, PIH1D1, SMARCB1
Column: 41525_2023_363_MOESM2_ESM.xlsx-Supplementary_Table_7-Unnamed_30
Caption: We obtained WGS from **1**  Supplementary Tables

Genes (14): KDM7A, KDM4C, HSF4, PHF8, KDM4A, PHF2, HR, KDM3B, KDM4D, KDM4B, KDM3A, JMJD1C, KDM4E, KDM1A
Column: 41525_2023_363_MOESM2_ESM.xlsx-Supplementary_Table_7-Unnamed_31
Caption: We obtained WGS from **1**  Supplementary Tables

Genes (6): SUV39H2, PIH1D1, PRDM12, SMARCB1, SUV39H1, KDM3A
Column: 41525_2023_363_MOESM2_ESM.xlsx-Supplementary_Table_7-Unnamed_32
Caption: We obtained WGS from **1**  Supplementary Tables

Genes (34): SIRT1, EHMT1, PRDM9, MYB, KDM4D, SETDB1, JARID2, SUV39H2, H1-5, PAX5, ZNF304, PRDM16, EHMT2, PIH1D1, KDM1A, ASH1L, BEND3, DNMT3B, SUV39H1, DNMT1, MECP2, ATRX, SETD5, SMARCB1, KDM3A, ARID4A, PRDM12, MECOM, RIF1, SETDB2, BRCA1, PRDM5, SETD7, ZNF274
Column: 41525_2023_363_MOESM2_ESM.xlsx-Supplementary_Table_7-Unnamed_33
Caption: We obtained WGS from **1**  Supplementary Tables

Genes (45): NAP1L2, EHMT2, MECOM, DNMT1, PIWIL2, SMARCB1, ARID4A, PAX5, PRDM12, CRTC2, SUV39H2, MECP2, PRDM16, SUV39H1, BRCA1, SIRT1, KDM3A, PRDM9, CHEK1, KDM4D, KAT2B, PRDM5, ZNF274, KDM1A, ZNF304, ASH1L, DNMT3B, GATA3, MYB, ATRX, SETDB2, SETD7, RIF1, EHMT1, PIH1D1, ZNF451, SMAD4, H1-5, KMT2A, SIRT6, SPHK2, SETD5, JARID2, BEND3, SETDB1
Column: 41525_2023_363_MOESM2_ESM.xlsx-Supplementary_Table_7-Unnamed_34
Caption: We obtained WGS from **1**  Supplementary Tables

Genes (12): PIH1D1, ZNF304, SMARCB1, ZNF274, BEND3, SUV39H2, KDM4D, MECP2, ARID4A, SUV39H1, ATRX, SIRT1
Column: 41525_2023_363_MOESM2_ESM.xlsx-Supplementary_Table_7-Unnamed_35
Caption: We obtained WGS from **1**  Supplementary Tables

Genes (67): KANSL3, BEND3, ACTL6A, IRF4, KAT2A, KAT8, ATG5, PER1, KANSL1, IWS1, ZMPSTE24, ATF2, MSL1, KMT2A, MYOD1, KAT7, BRCA2, KANSL2, MSL2, USP22, SIRT1, SMARCB1, HAT1, SPI1, EP400, ING5, NAA50, CHD5, EP300, ZZZ3, RUVBL1, TRRAP, LEF1, TRIM16, NAA40, KANSL1L, NCOA1, JADE3, HCFC1, JADE2, NAA60, MSL3, ING3, MUC1, PHF20, OGT, ACTL6B, MORF4L2, APBB1, ARRB1, TADA3, TAF7, BRCA1, DMAP1, MORF4L1, MEAF6, JADE1, RUVBL2, ING4, WDR5, EPC1, BRD8, CTBP1, YEATS4, AUTS2, PIH1D1, MCRS1
Column: 41525_2023_363_MOESM2_ESM.xlsx-Supplementary_Table_7-Unnamed_36
Caption: We obtained WGS from **1**  Supplementary Tables

Genes (11): HDAC9, REST, SIRT7, SMARCAD1, HDAC2, SIRT2, HDAC8, HDAC3, HDAC1, RCOR1, HDAC4
Column: 41525_2023_363_MOESM2_ESM.xlsx-Supplementary_Table_7-Unnamed_37
Caption: We obtained WGS from **1**  Supplementary Tables

Genes (7): JADE3, KAT2A, ING4, JADE2, KAT7, JADE1, MEAF6
Column: 41525_2023_363_MOESM2_ESM.xlsx-Supplementary_Table_7-Unnamed_38
Caption: We obtained WGS from **1**  Supplementary Tables

Genes (20): ZMPSTE24, KAT8, KANSL2, KMT2A, WDR5, ATG5, HCFC1, AUTS2, PIH1D1, OGT, MCRS1, PHF20, SIRT1, MSL2, KANSL1, KANSL3, BRCA1, MSL1, MSL3, KANSL1L
Column: 41525_2023_363_MOESM2_ESM.xlsx-Supplementary_Table_7-Unnamed_39
Caption: We obtained WGS from **1**  Supplementary Tables

Genes (9): NSD2, KMT5B, KMT5A, NSD1, BRCA1, ARID4A, PWP1, KMT5C, BEND3
Column: 41525_2023_363_MOESM2_ESM.xlsx-Supplementary_Table_7-Unnamed_40
Caption: We obtained WGS from **1**  Supplementary Tables

Genes (5): ARID4A, PWP1, BEND3, KMT5C, KMT5B
Column: 41525_2023_363_MOESM2_ESM.xlsx-Supplementary_Table_7-Unnamed_41
Caption: We obtained WGS from **1**  Supplementary Tables

Genes (16): KANSL1, KANSL3, WDR5, JADE1, JADE3, ING4, PHF20, KANSL1L, JADE2, KANSL2, HCFC1, MCRS1, MEAF6, OGT, KAT7, KAT8
Column: 41525_2023_363_MOESM2_ESM.xlsx-Supplementary_Table_7-Unnamed_42
Caption: We obtained WGS from **1**  Supplementary Tables

Genes (6): PRMT6, PRMT1, PRDM4, COPRS, PRMT7, PRMT5
Column: 41525_2023_363_MOESM2_ESM.xlsx-Supplementary_Table_7-Unnamed_43
Caption: We obtained WGS from **1**  Supplementary Tables

Genes (130): KMT5B, PRDM9, EED, RLF, MECOM, TET1, KMT2A, SETD1B, WDR82, KDM3A, CTCF, PRDM5, SETD6, SETD3, PRDM14, SETD1A, FBL, RIF1, DNMT1, ZNF335, PAF1, NTMT1, PAXIP1, SETDB1, PRMT1, CHD5, NELFE, AUTS2, EHMT2, SMYD1, MEN1, SMYD3, JARID2, KMT2C, KDM6A, SETD5, SIRT7, SUV39H2, KDM4D, SIRT1, TET3, NSD3, FBLL1, CARM1, AASS, KMT5A, PRDM7, SNW1, MYB, BEND3, PRMT8, EZH1, WDR5, PRMT6, DOT1L, KMT2D, ASH1L, NR1H4, KMT2E, SUZ12, SETDB2, BCOR, MTF2, COPRS, PRDM12, NSD1, PHF1, WDR5B, CTNNB1, CHTOP, MECP2, BRCA1, TTLL12, KMT5C, NSD2, KMT2B, EHMT1, EZH2, PRMT2, SKIC8, SMARCB1, HEMK2, KDM1A, SMAD4, DPY30, PRMT5, CREBBP, SMYD2, SUV39H1, TRMT112, PAGR1, RTF1, MACROH2A1, CTR9, GATA3, RNF20, GCG, H1-5, SUPT6H, SETD2, SETMAR, DYDC1, OGT, PHF19, CTCFL, EZHIP, GFI1, PRMT7, PAX5, ASH2L, IWS1, ZNF304, PAXBP1, DNMT3B, CXXC1, PIH1D1, ARID4A, PRDM16, DYDC2, MTHFR, BRD4, ATRX, TET2, PRDM4, PWP1, MLLT6, RBBP5, ZNF274, PYGO2, SETD7
Column: 41525_2023_363_MOESM2_ESM.xlsx-Supplementary_Table_7-Unnamed_44
Caption: We obtained WGS from **1**  Supplementary Tables

Genes (29): KDM2B, PCGF3, PCGF1, BMI1, WAC, RAG1, RNF20, TRIM37, PCGF2, DDB1, PCGF6, SKP1, CDC73, PAF1, LEO1, RING1, RYBP, UHRF1, CTR9, RNF168, DDB2, RNF40, DTX3L, BCOR, ATXN7L3, RNF2, UBE2E1, PCGF5, CUL4B
Column: 41525_2023_363_MOESM2_ESM.xlsx-Supplementary_Table_7-Unnamed_45
Caption: We obtained WGS from **1**  Supplementary Tables

Genes (39): PRKAA1, HIPK4, RPS6KA5, CDK9, MAPK3, IL1B, NEK11, AURKC, MAP3K12, VRK1, MACROH2A1, AURKB, AURKA, ZMPSTE24, BAZ1B, FMR1, RPS6KA4, PRKCD, INCENP, CDK2, MST1, CDK1, PRKCA, JAK2, HMGA2, PKN1, PRKCB, AKAP8, DCAF1, ATM, CHEK1, CCNA2, UBE2B, HASPIN, AKAP8L, CCNB1, CDK5, PRKAA2, TWIST1
Column: 41525_2023_363_MOESM2_ESM.xlsx-Supplementary_Table_7-Unnamed_46
Caption: We obtained WGS from **1**  Supplementary Tables

Genes (11): MST1, HMGA2, AURKB, RPS6KA5, VRK1, PRKAA2, RPS6KA4, AURKC, CCNB1, AURKA, PRKAA1
Column: 41525_2023_363_MOESM2_ESM.xlsx-Supplementary_Table_7-Unnamed_47
Caption: We obtained WGS from **1**  Supplementary Tables

Genes (7): DCAF1, PKN1, CHEK1, HASPIN, VRK1, PRKCB, PRKCA
Column: 41525_2023_363_MOESM2_ESM.xlsx-Supplementary_Table_7-Unnamed_48
Caption: We obtained WGS from **1**  Supplementary Tables

Genes (47): DDB2, USP22, WAC, PCGF2, DTX3L, ATXN7L3, PCGF6, PCGF5, CDC73, LEO1, RNF8, CBX8, RNF20, RYBP, PCGF3, PARK7, TRIM37, WDR70, RAG1, UBE2U, SKP1, PAF1, RNF2, CUL4B, UBR5, PHC1, UBE2E1, CTR9, UBE2A, KDM2B, BCOR, UBE2B, RNF168, RNF40, OTUB1, UHRF1, UBR2, PCGF1, DDB1, HUWE1, RING1, UBE2N, TRIP12, KDM1A, OTUB2, CDK9, BMI1
Column: 41525_2023_363_MOESM2_ESM.xlsx-Supplementary_Table_7-Unnamed_49
Caption: We obtained WGS from **1**  Supplementary Tables

Genes (10): MEAF6, KAT7, KAT6B, BRD1, BRPF3, BRPF1, PHF14, ING5, KAT6A, ING4
Column: 41525_2023_363_MOESM2_ESM.xlsx-Supplementary_Table_7-Unnamed_50
Caption: We obtained WGS from **1**  Supplementary Tables

Genes (20): ACTL6B, ING3, ACTL6A, KAT5, ACTB, MSL3, TRRAP, BRD8, MEAF6, ACTBL2, MRGBP, MORF4L2, EPC1, EPC2, RUVBL2, MORF4L1, YEATS4, DMAP1, RUVBL1, EP400
Column: 41525_2023_363_MOESM2_ESM.xlsx-Supplementary_Table_7-Unnamed_51
Caption: We obtained WGS from **1**  Supplementary Tables

Genes (10): KAT8, NAA50, NAA40, ATF2, HAT1, BRCA2, USP22, KAT2A, MSL3, NAA60
Column: 41525_2023_363_MOESM2_ESM.xlsx-Supplementary_Table_7-Unnamed_52
Caption: We obtained WGS from **1**  Supplementary Tables

Genes (27): EGR1, FOXP3, TAF7, SP1, KANSL1, EPAS1, CREB1, TRIM68, GLI3, ECD, MYOCD, BCAS3, TRIP4, PCNA, TP53, PAX6, ZBTB7A, MTF1, CITED2, HIF1A, SIRT2, MEF2A, EID1, KANSL1L, CEBPB, ETS1, STAT1
Column: 41525_2023_363_MOESM2_ESM.xlsx-Supplementary_Table_7-Unnamed_54
Caption: We obtained WGS from **1**  Supplementary Tables

Genes (7): CARM1, PRMT7, PRMT8, PRMT5, PRMT6, PRMT2, PRMT1
Column: 41525_2023_363_MOESM2_ESM.xlsx-Supplementary_Table_7-Unnamed_55
Caption: We obtained WGS from **1**  Supplementary Tables

Genes (238): RAG1, NAP1L3, TP53BP1, RAG2, ANP32E, WDR5B, GRWD1, TTLL12, BRPF3, RESF1, BRD1, CDY1B, PYGO2, TAF1L, THAP7, CTSL, CHD2, MTF2, PHC3, DPF3, TSPY2, SAP30L, TSPY10, TONSL, AASS, BRD7, TDRD3, SFMBT1, CBX5, STAT1, SCMH1, NCAPD2, ZMYND8, SUPT6H, JMJD7, MYSM1, TSPY4, PWP1, ASF1A, VPS72, KAT5, CD1D, IPO9, SMARCC2, FAM156A, HAT1, DTX3L, KDM7A, USP51, PHF6, NAP1L4, NAP1L5, MCM3AP, SETSIP, HINFP, KMT2C, SPIN2B, KDM1B, CHD1, TSPYL5, MLLT3, FAM156B, ATAD2B, CDYL, ATAD2, IPO7, PARP9, KMT5C, EZH1, TRIM24, FMR1, SAMD1, SFMBT2, DNAJC2, RBBP4, NASP, NCAPG2, ATRX, KAT7, WDTC1, CHD5, SGF29, DPF1, UHRF2, PHC2, SUZ12, NPM3, SPIN2A, COPRS, PHF1, PHF14, LEF1, KMT2E, DPF2, ZMYND11, SRCAP, ING5, NAP1L1, USP16, KAT8, MSL3, DAXX, YEATS4, MPND, USP15, TBL1X, BAZ1B, RCC1, RNF168, NAP1L2, ANP32A, L3MBTL2, PHC1, KMT2D, SMARCC1, TNKS, BRD4, SART3, MCM2, BRDT, LRWD1, TSPYL2, VRK1, PRKCB, ASF1B, JAK2, MBTD1, CDY1, RNF8, BPTF, MORC4, SCML2, CKS1B, HPF1, STPG4, L3MBTL4, RSF1, CTCFL, L3MBTL1, PWWP2A, TSPYL4, ING1, PYGO1, PRMT7, MPHOSPH8, CHD8, CKS2, DEK, PKN1, CHAF1B, SMARCA2, MLLT10, SSRP1, KDM5B, MLLT6, PHF2, PHF8, CBX8, ING2, H2BC1, KAT6A, ZCWPW1, SPIN1, PSME4, SPTY2D1, TBL1XR1, BRD2, DPPA3, GLYR1, PHF13, ZCWPW2, ANP32B, PRMT6, APBB1, SNCA, SCML4, CARM1, SPIN4, L3MBTL3, WRAP53, KDM5A, PIH1D1, UIMC1, NOC2L, CXXC1, KMT2A, RBBP5, KDM8, AIRE, USP49, YEATS2, TAF7, PHF19, HJURP, BRPF1, BRD9, H2AX, SIRT1, NPM1, TAF1, RNF20, CBX4, TSPYL1, SPIN3, SMARCA5, SAMD7, KAT6B, SET, MORC3, SPHK2, WDR5, CBX2, BCAS3, HIRA, MSH6, NCAPD3, TSPYL6, SMARCA4, RRP8, SAMD11, TSPY8, INO80, KDM4A, BAZ2A, SBNO2, BRD3, TSPY1, PHF10, SAMD13, ING4, SCML1, USP3, ING3, SBNO1, TSPY3, PHIP, NPM2, UHRF1
Column: 41525_2023_363_MOESM2_ESM.xlsx-Supplementary_Table_7-Unnamed_56
Caption: We obtained WGS from **1**  Supplementary Tables

Genes (10): HDAC7, HDAC6, HDAC1, HDAC2, HDAC3, HDAC8, HDAC9, HDAC4, HDAC11, HDAC5
Column: 41525_2023_363_MOESM2_ESM.xlsx-Supplementary_Table_7-Unnamed_57
Caption: We obtained WGS from **1**  Supplementary Tables

Genes (113): RBBP4, HSP90AB1, AKAP8, RELA, BORCS8-MEF2B, HSP90AA1, LCOR, MEF2A, GCM1, PARP1, HIF1A, DNMT3B, TOP2B, H1-5, WDTC1, KCTD21, CIRSR, MAGEA1, SP2, PHB1, CHD4, MEF2C, CDC20, NCOR2, ANKRA2, DHX36, SIRT2, TFAP4, HOXA10, NR2C1, HIC1, ZMYND15, THAP7, NKX3-1, KAT2A, RAD9A, TP53, HDAC2, SP1, BEX4, YWHAE, MEF2B, KLF4, BRMS1L, TAL1, NRIP1, GMNN, MIER2, YWHAB, PRDM1, TOP2A, SUDS3, MTA2, PHF6, IKZF3, KAT2B, CRY1, MAGEA2B, NCOR1, BLTP3A, CAMTA2, HNRNPD, NUDT21, SATB2, INSM1, PKN2, NR2E1, HEY2, CEBPB, HDAC3, HDAC5, SFPQ, KPNA2, ANKRD1, USF1, DACT1, ZBTB7B, RFXANK, LEF1, TCF21, MAPK8, PKN1, HDAC10, MTA3, MAGEA2, CCND1, HSPA1B, MTA1, HDAC9, HDAC1, BRMS1, SMG5, CBX5, BHLHE41, RAC1, BCOR, NACC2, PRKN, MIER1, HDAC4, MIER3, TRAF6, HSPA1A, AKAP8L, NIPBL, HDAC6, GLI3, MYOCD, HES1, NACC1, FOXP3, MEF2D, SRF
Column: 41525_2023_363_MOESM2_ESM.xlsx-Supplementary_Table_7-Unnamed_58
Caption: We obtained WGS from **1**  Supplementary Tables

Genes (8): KDM5B, KDM5D, KDM1B, RIOX2, KDM5C, KDM5A, KDM1A, RIOX1
Column: 41525_2023_363_MOESM2_ESM.xlsx-Supplementary_Table_7-Unnamed_61
Caption: We obtained WGS from **1**  Supplementary Tables

Genes (13): KDM4A, PHF2, PHF8, KDM3B, JMJD1C, KDM4E, KDM4C, KDM3A, KDM7A, KDM4B, KDM4D, HR, KDM1A
Column: 41525_2023_363_MOESM2_ESM.xlsx-Supplementary_Table_7-Unnamed_62
Caption: We obtained WGS from **1**  Supplementary Tables

Genes (16): PRKCA, JAK2, AURKA, AURKB, PKN1, VRK1, HASPIN, AURKC, PRKAA1, CHEK1, CDK1, DCAF1, PRKCB, PRKAA2, CDK2, BAZ1B
Column: 41525_2023_363_MOESM2_ESM.xlsx-Supplementary_Table_7-Unnamed_63
Caption: We obtained WGS from **1**  Supplementary Tables

Genes (43): SETD1B, KMT5C, SETD1A, PRDM9, SMYD1, KMT5A, NSD1, HEMK2, EZH2, SUV39H2, SETD3, SUZ12, SETD7, WDR82, RBBP5, EZH1, SETMAR, KMT2A, KMT2B, SETDB1, NSD3, MEN1, KMT5B, NSD2, EED, EHMT1, MECOM, KMT2C, DOT1L, SETD5, CXXC1, ASH2L, SETDB2, SUV39H1, EHMT2, PRDM7, SETD2, KMT2D, SMYD3, SMYD2, PRDM16, ASH1L, WDR5
Column: 41525_2023_363_MOESM2_ESM.xlsx-Supplementary_Table_7-Unnamed_64
Caption: We obtained WGS from **1**  Supplementary Tables

Genes (53): DOT1L, SETD7, SMYD3, SETMAR, SETD1A, PRMT7, SMYD1, SMYD2, SUV39H1, PRMT1, MEN1, KMT5B, HEMK2, CARM1, NSD1, CXXC1, SETDB1, WDR82, PRMT5, PRMT8, EED, EHMT2, NSD3, KMT2C, KMT5C, SETD3, FBLL1, ASH1L, PRMT2, EHMT1, MECOM, PRMT6, KMT5A, NTMT1, EZH1, PRDM16, SUZ12, PRDM7, SETD2, ASH2L, KMT2A, WDR5, SETDB2, FBL, SETD5, KMT2D, NSD2, KMT2B, RBBP5, EZH2, SUV39H2, PRDM9, SETD1B
Column: 41525_2023_363_MOESM2_ESM.xlsx-Supplementary_Table_7-Unnamed_65
Caption: We obtained WGS from **1**  Supplementary Tables

Genes (5): EHMT2, SUZ12, EED, EZH2, EHMT1
Column: 41525_2023_363_MOESM2_ESM.xlsx-Supplementary_Table_7-Unnamed_66
Caption: We obtained WGS from **1**  Supplementary Tables

Genes (11): PRDM9, ASH1L, SETMAR, NSD2, SETD3, NSD3, SETD5, SMYD2, NSD1, SETD2, PRDM7
Column: 41525_2023_363_MOESM2_ESM.xlsx-Supplementary_Table_7-Unnamed_67
Caption: We obtained WGS from **1**  Supplementary Tables

Genes (16): SETD1A, CXXC1, ASH2L, WDR82, ASH1L, SETMAR, WDR5, KMT2C, PRDM9, SETD1B, KMT2A, RBBP5, KMT2B, KMT2D, PRDM7, SETD3
Column: 41525_2023_363_MOESM2_ESM.xlsx-Supplementary_Table_7-Unnamed_68
Caption: We obtained WGS from **1**  Supplementary Tables

Genes (10): EHMT2, MECOM, SETD5, ASH1L, SUV39H1, PRDM16, SUV39H2, SETDB1, EHMT1, SETDB2
Column: 41525_2023_363_MOESM2_ESM.xlsx-Supplementary_Table_7-Unnamed_69
Caption: We obtained WGS from **1**  Supplementary Tables

Genes (5): KMT5A, KMT5B, NSD2, KMT5C, NSD1
Column: 41525_2023_363_MOESM2_ESM.xlsx-Supplementary_Table_7-Unnamed_70
Caption: We obtained WGS from **1**  Supplementary Tables

Genes (10): CBX3, PRDM4, HSP90AB1, LCOR, LCORL, NOP56, CBX1, PHF1, WIZ, PRDM12
Column: 41525_2023_363_MOESM2_ESM.xlsx-Supplementary_Table_7-Unnamed_71
Caption: We obtained WGS from **1**  Supplementary Tables

Genes (21): BRD2, THAP7, TAF1L, CARM1, SMARCA4, PHIP, BRD7, BRD4, MLLT3, KMT2A, ATAD2B, BRD9, BRDT, TAF1, BAZ2A, YEATS4, BRD3, DPF2, ZMYND8, PSME4, TRIM24
Column: 41525_2023_363_MOESM2_ESM.xlsx-Supplementary_Table_7-Unnamed_72
Caption: We obtained WGS from **1**  Supplementary Tables

Genes (72): ZMYND8, NCAPD3, CBX8, ZMYND11, ZCWPW2, L3MBTL1, DPF2, MSH6, KDM8, PWP1, JMJD7, CDY1, MSL3, PHF19, FAM156B, SGF29, ING1, TAF1, PHF1, SUZ12, ING4, TP53BP1, GLYR1, MORC3, L3MBTL2, MBTD1, ING3, CBX2, TTLL12, UHRF1, CXXC1, ATRX, CDY1B, DPPA3, CHD5, TDRD3, SPIN1, KMT2E, CHD8, CBX5, SPIN3, RAG2, PHF8, SPIN2A, ING2, BPTF, KAT8, CDYL, SPIN4, ZCWPW1, RBBP5, FMR1, THAP7, PYGO1, TAF7, CHD1, KDM4A, WDR5, MTF2, KDM5A, LRWD1, SPIN2B, ING5, KDM7A, RRP8, CBX4, NCAPG2, PHF13, FAM156A, MPHOSPH8, MORC4, PHF2
Column: 41525_2023_363_MOESM2_ESM.xlsx-Supplementary_Table_7-Unnamed_73
Caption: We obtained WGS from **1**  Supplementary Tables

Genes (6): SPHK2, UHRF1, VRK1, THAP7, L3MBTL1, EZH1
Column: 41525_2023_363_MOESM2_ESM.xlsx-Supplementary_Table_7-Unnamed_74
Caption: We obtained WGS from **1**  Supplementary Tables

Genes (141): H2AC15, SAP130, H3C15, H2BC13, KAT7, H2BC12, KANSL3, DMAP1, H2BC4, H2AC18, H2AC19, H2BC14, ENY2, SUPT7L, PHF20, KAT2B, H2BC8, KAT6A, H2BC10, TAF10, SUPT3H, H3C8, H2BC17, ATXN7L3, H3C14, ELP5, RUVBL2, H2BC21, H4C1, RBBP7, H2BC7, ING4, H2AC11, H2BC26, RUVBL1, SUPT20H, H2AC16, KANSL1, TAF6L, TADA2B, H2BC18, EPC1, H2BC5, NCOA1, TAF5L, ATF2, MSL3, H2AC12, KANSL2, H2AC7, H3C2, BRD1, ELP1, KAT14, ACTB, TAF12, H2AC17, H3C13, H4C6, H2BC11, H2BC15, BRPF1, ELP4, JADE3, MSL1, H2AC4, H4C15, DR1, H2BC3, HCFC1, MBIP, H2AC20, TADA3, KAT5, TADA2A, EP300, H4C5, H2AC21, YEATS2, H2AC8, BRPF3, WDR5, H4C3, HAT1, JADE2, ELP2, ING3, CREBBP, BRD8, H3C11, H4C9, TADA1, MORF4L2, EP400, VPS72, H3C3, USP22, ING5, H4C2, ELP3, KAT6B, H2AC1, JADE1, H2AC25, H2BC9, H2AC6, MRGBP, H4C4, H2AC13, H4C11, MSL2, H3C12, KAT8, H3C6, OGT, H4C13, H4C14, H4C8, CLOCK, H2AC14, ZZZ3, H2BC1, ACTL6A, TRRAP, H3C4, MEAF6, KAT2A, ELP6, MCRS1, H3C7, SGF29, TAF9, YEATS4, H3C10, H2BC6, PAX3, MORF4L1, H3C1, NCOA2, H4C12, ATXN7
Column: 41525_2023_363_MOESM2_ESM.xlsx-Supplementary_Table_7-Unnamed_75
Caption: We obtained WGS from **1**  Supplementary Tables

Genes (93): H2BC13, H4C4, H3C13, H4C15, REST, H2AC15, H2BC3, H4C2, H4C12, H2BC9, H4C8, NCOR1, H4C13, H2AC4, H2BC5, H2AC18, H2BC6, H2BC15, RBBP4, H2BC11, CHD4, H2BC4, TBL1XR1, NCOR2, BRMS1, PHF21A, H2BC7, H2AC14, H2BC21, H2BC1, H4C6, RBBP7, H2BC26, H3C12, MTA2, H4C1, HDAC10, H4C14, H4C9, HDAC2, H4C5, H2AC21, SUDS3, H3C1, H2AC20, H3C10, H4C11, H4C3, H2BC8, H3C6, H3C2, H2AC17, H2AC7, H2AC25, H2AC8, ARID4A, HDAC3, TBL1X, KDM1A, H2AC11, HDAC8, SAP18, GATAD2A, SAP30L, H2BC10, H3C3, H2BC12, HDAC1, H3C8, GPS2, ARID4B, CHD3, H3C7, MTA3, H3C14, H2AC6, SAP30, H3C4, H2AC1, H3C15, H2BC17, H2AC13, GATAD2B, RCOR1, H2BC18, H3C11, H2BC14, MTA1, H2AC12, H2AC16, HMG20B, MBD3, H2AC19
Column: 41525_2023_363_MOESM2_ESM.xlsx-Supplementary_Table_7-Unnamed_76
Caption: We obtained WGS from **1**  Supplementary Tables

Genes (49): PHF8, UTY, H4C12, H4C8, KDM5A, H4C14, KDM2B, JMJD6, KDM1A, KDM4A, H4C3, KDM3B, H3C10, KDM7A, H4C5, PHF2, KDM5D, H3C1, H4C6, H3C2, H3C12, H4C4, KDM5C, H3C14, KDM5B, H3C4, H4C11, KDM4B, H3C13, KDM4C, ARID5B, KDM4D, KDM6B, KDM6A, H3C15, KDM1B, H3C6, H3C7, H4C1, KDM3A, H3C11, H3C3, H4C2, RIOX2, H4C9, H4C13, KDM2A, H4C15, H3C8
Column: 41525_2023_363_MOESM2_ESM.xlsx-Supplementary_Table_7-Unnamed_77
Caption: We obtained WGS from **1**  Supplementary Tables

Genes (70): KMT2A, H4C3, PRDM16, SETDB2, EHMT1, DPY30, KMT2C, H3C6, SETD2, H3C8, KMT2D, NSD2, SUZ12, RBBP5, PRDM9, RBBP7, KMT5A, SETD7, SETD1A, EZH2, H3C4, SMYD3, ASH2L, NSD3, H3C12, H4C11, H3C3, DOT1L, SUV39H2, H4C13, H4C14, H3C7, H4C2, SETD6, H4C15, WDR5, RBBP4, H3C11, RELA, H4C5, NSD1, SETD1B, AEBP2, H4C12, H4C1, KMT5C, ASH1L, NFKB1, H3C14, H3C2, H3C1, SETDB1, SUV39H1, KMT2E, H3C15, KMT5B, H4C6, NFKB2, EED, H3C13, ATF7IP, KMT2B, H4C8, H3C10, SMYD2, EHMT2, H4C9, MECOM, H4C4, SETD3
Column: 41525_2023_363_MOESM2_ESM.xlsx-Supplementary_Table_7-Unnamed_78
Caption: We obtained WGS from **1**  Supplementary Tables

Genes (72): H2BC17, H3C6, H4C14, H2BC9, H2BC10, RBBP4, H3C3, H2AC4, H2BC21, MTF2, H3C14, H2AC19, H2BC12, H3C7, DNMT1, JARID2, H2BC6, H2AC8, H2BC3, H2AX, H2BC5, H4C11, DNMT3B, H2AC14, H2BC7, H4C4, H4C12, H2BC8, H3C2, H3C13, H2BC1, H2BC13, H3C10, H3-3A, H2AC18, H2BC11, H3C11, H3C12, AEBP2, H2AC20, EED, H2BC15, H2BC26, H2AZ2, H2BC14, SUZ12, H4C5, H4C13, H4C6, H4C9, H4C8, H4C15, PHF1, H2AJ, H2AZ1, H4C3, H4C2, H3C8, H2BC4, H3C1, H2AC6, H2BC12L, PHF19, EZH2, H2AB1, H3-3B, H4C1, H3C15, DNMT3A, H3C4, H2AC7, RBBP7
Column: 41525_2023_363_MOESM2_ESM.xlsx-Supplementary_Table_7-Unnamed_79
Caption: We obtained WGS from **1**  Supplementary Tables

Genes (78): H2AC4, ARID1A, H2AC19, CARM1, H3C13, WDR77, SMARCA4, SMARCE1, H2AC7, H2AC20, ARID1B, H2AC15, RPS2, SMARCD2, H3C2, ACTL6A, H3C7, ARID2, H2AC17, H4C6, H3C4, H2AC12, H4C1, H2AC16, H4C13, H4C5, ACTL6B, H3C8, SMARCA2, H2AC13, H4C11, H2AC1, PRMT6, WDR5, H4C9, H3C15, H2AC8, SMARCC1, H2AX, H2AZ2, H4C14, H2AC25, SMARCD3, SMARCC2, H3C11, H2AC18, CDK4, H4C2, H4C12, SMARCB1, H2AC14, H2AZ1, RBBP7, H3C1, JAK2, H3C14, H2AC6, H2AC21, H2AC11, H3C10, PRMT7, H4C4, PRMT3, CCND1, SMARCD1, H4C3, PBRM1, H3C3, PRMT1, H4C8, PRMT5, H2AB1, COPRS, H3C12, H3C6, H2AJ, H4C15, DNMT3A
Column: 41525_2023_363_MOESM2_ESM.xlsx-Supplementary_Table_7-Unnamed_80
Caption: We obtained WGS from **1**  Supplementary Tables

Genes (31): KDM2A, GLYR1, KDM4B, MYB, KAT8, CDK9, HELLS, MLLT10, SSRP1, GLI3, DNMT3A, EZH2, KMT2E, TRRAP, MBD3, HLTF, NSD2, ATM, ACTL6A, HCFC2, SMARCB1, BRPF3, IPO9, CAMTA2, ZMYND11, SMAD4, DNAJC2, MEF2C, MTF2, HNRNPD, TFAP4
Column: 41525_2023_363_MOESM2_ESM.xlsx-Supplementary_Table_10-Supplementary_Table_10_MDRVs_in_31_chromatin_regulatory_genes_that_occurred_once_in_CTD_cases_and_not_in_controls_
Caption: We obtained WGS from **1**  Supplementary Tables

Genes (90): SMARCA1, TRIM37, KMT2E, KAT6A, KMT2A, SUPT5H, SUPT6H, KDM3B, TRRAP, ASXL1, BRPF3, CHD4, KANSL1, EHMT1, YEATS2, KMT2D, UHRF2, BAZ1B, BPTF, BRMS1L, ATRX, KAT5, TP53, KDM5A, PRMT5, BRD9, BRD4, USP16, APBB1, KAT2A, UBE2B, PRDM6, NCOR1, SMARCC1, EYA3, KDM3A, HCFC1, ARID1A, CTR9, PRKAA2, SMARCA2, BAG6, HLTF, DDB1, NSD1, EP300, RUVBL2, RNF40, KMT2C, PER1, JMJD6, PSME4, KAT2B, CTNNB1, DNMT3A, KDM5B, NCOA1, TP63, KAT6B, HUWE1, CABIN1, LOXL2, WAC, JMJD1C, ASH1L, PRMT1, CHD8, SMAD4, KDM4B, PHF2, TLK2, HDAC7, CUL4B, NCOA3, DAPK3, ARID1B, POGZ, KDM4A, BAP1, HIRA, CHD3, WDR5, MYC, PHF20, SETD3, MED24, KDM6B, CHD7, EP400, RNF20
Column: 41525_2023_363_MOESM2_ESM.xlsx-Supplementary_Table_11-Supplementary_Table_11_Gene_lists_of_genes_used_in_Fig_4A_B_
Caption: We obtained WGS from **1**  Supplementary Tables

Genes (16): KMT2A, KAT6A, CHD7, ANKRD11, DYRK1A, TAB2, KMT2D, PTPN11, ADNP, PACS1, NOTCH1, NSD1, DIAPH3, MYH6, CHD4, CDK13
Column: 41525_2023_363_MOESM2_ESM.xlsx-Supplementary_Table_11-Unnamed_1
Caption: We obtained WGS from **1**  Supplementary Tables

Genes (65): WAC, IPO9, PHIP, ZBTB7A, BRD4, H4C3, KMT2C, MSL2, INO80, NCAPG2, CHD7, CTCF, CHD4, ELP3, PRKD1, CHAF1B, EP300, SATB1, MSL3, ASXL1, SMAD4, KMT2D, KAT2B, RUVBL2, HDAC8, PKN2, KDM5B, ZNF274, NSD1, RAC1, H3-3A, KMT2B, TRRAP, MAP3K7, SETD5, ARID1B, CREB1, CDAN1, BAZ2B, RYBP, EZH1, PRMT6, KMT2A, EHMT1, BRD2, TAF1, CHD1, GATAD2B, LEF1, CREBBP, TSPYL2, CHD5, UBE2E1, KAT6B, BCOR, KAT6A, EP400, SMARCD1, ASH1L, H2BW2, DPF2, SMCHD1, ELP4, KANSL1, KDM6A
Column: 41525_2023_363_MOESM2_ESM.xlsx-Supplementary_Table_11-Unnamed_2
Caption: We obtained WGS from **1**  Supplementary Tables

Genes (39): ACTL6A, HCFC2, HNRNPD, SMAD4, ATAD2B, CHD7, IPO9, GLI3, EZH2, EP400, TRRAP, KMT2C, HELLS, DNMT3A, KDM2A, HLTF, MYB, MLLT10, SSRP1, KMT2E, ATM, NSD1, MTF2, PHF21A, KMT2D, TFAP4, NSD2, CDK9, KDM4B, SMARCB1, ZMYND11, KAT6A, BRPF3, MEF2C, CAMTA2, MBD3, KAT8, GLYR1, DNAJC2
Column: 41525_2023_363_MOESM2_ESM.xlsx-Supplementary_Table_11-Unnamed_3
Caption: We obtained WGS from **1**  Supplementary Tables

Genes (6): PHF21A, EP400, KMT2C, NSD1, KMT2D, KAT6A
Column: 41525_2023_363_MOESM2_ESM.xlsx-Supplementary_Table_11-Unnamed_4
Caption: We obtained WGS from **1**  Supplementary Tables

Genes (6): FBLN2, WASL, RBMX, CHERP, CACNA1D, GTPBP4
Column: 41525_2023_363_MOESM2_ESM.xlsx-Supplementary_Table_11-Unnamed_5
Caption: We obtained WGS from **1**  Supplementary Tables

Genes (146): TRIO, CHD7, KCNQ2, RORB, DLGAP1, TIAL1, HOMER1, TRAF3, SCN8A, HELZ, MACF1, ATP2C1, SLC6A1, EZH2, SSRP1, NSD1, WDR48, CACNA1G, CAPZA2, NTRK2, ATP1A1, DAGLA, ATRX, EEF2, PHF21A, GABRA1, WDR33, KMT2D, NF2, ATP2B1, KDM2A, PTPN11, PSMC2, CYFIP2, EIF4A3, AMMECR1L, ATP2B2, KAT6A, ITPR1, RFX4, SOX5, ARPC2, SOS1, ARF4, GLYR1, SSBP2, TM9SF3, BRPF3, HMBOX1, SMARCB1, HNRNPUL1, CTCF, PRKG1, DHX9, RAD54L2, SCN2A, BMPR2, GIT1, KCNC1, BAZ1B, BRAF, CACNA1A, DICER1, EP300, NFKB2, BRSK1, WDFY3, GRIN1, GPHN, NEDD4L, CACNA1C, CUL1, MACO1, FOXO1, AP2B1, ZMYND11, LMTK3, STAT1, FBXO11, CACNG3, PABPC1, CHD9, KALRN, PAK3, JAK1, CAND1, NR5A1, RANBP9, NIPBL, RAB14, PRPF8, TFAP4, TRPS1, STT3B, VCP, KMT2C, GNA11, NSD2, CHERP, MTOR, KIF5C, SCN3A, UPF1, TAF4, TLN1, CACNA1I, SMAD4, AQR, CACNA1E, ACVR1B, HNF1B, MTMR3, MYH9, NAV1, ACTL6A, BAZ1A, HELLS, CHD4, TRRAP, KAT6B, SETDB1, ABCA2, FOXJ3, PRKAR1A, HCN1, COPB2, EIF4A1, RALGAPB, MEIS2, UBTF, ZFC3H1, PUF60, SMAD5, MYCBP2, PIK3R1, LRP1, KMT2A, HCFC2, CHD2, KDM4A, LARP1, CHD6, HNRNPD, MTF2, TAOK1, CACNA1D
Column: 41525_2023_363_MOESM2_ESM.xlsx-Supplementary_Table_11-Unnamed_6
Caption: We obtained WGS from **1**  Supplementary Tables

Genes (63): MGAT1, VPS33B, NSD1, PRKAR1A, NIPBL, ECE1, LRP2, FLNB, HDAC5, WNT3, SMAD4, RFX2, NKX2-6, DTNA, NRP1, SMAD5, FBLN2, COL6A2, KMT2C, ALX3, NFATC2, CACNA1C, TBXT, CCT4, MEF2C, ATRX, PCSK5, KDM1A, MYH6, SEMA3E, ATP1A2, FANCG, KMT2E, EP300, PLAGL1, SOS1, PTPN11, BRAF, ENG, TP63, ANGPT1, RAPGEF5, CHD7, BMPR2, GJA9, KMT2D, MYH7, GATA5, LEO1, LRP5, KMT2A, BMP10, NSD2, ARX, ATP4A, KAT6A, LPIN1, PEX10, MYCN, HSPG2, IHH, RARA, DOLK
Column: 41525_2023_363_MOESM2_ESM.xlsx-Supplementary_Table_11-Unnamed_7
Caption: We obtained WGS from **1**  Supplementary Tables

Genes (26): GATA6, KAT6A, EP300, SMAD2, KDR, PSMD12, PIK3CA, NOTCH1, JAG1, ATRX, CHD7, CACNA1C, LZTR1, RASA1, NF1, RAF1, IQGAP1, ASXL1, GDF1, DLL4, CSNK2A1, FLT4, NODAL, GATAD2B, ARHGAP31, TBX1
Column: 41525_2023_363_MOESM2_ESM.xlsx-Supplementary_Table_11-Unnamed_8
Caption: We obtained WGS from **1**  Supplementary Tables

Paper: PMC10354062 (part 6 of 6)
